Paper: PMC11850136
Gene lists read by software from the paper's tables and supplementary files (Rummagene). Names were converted to human gene symbols, whatever the organism studied; row order is not kept.

Column: mmc2.xlsx-Sheet1-Unnamed_2
Genes (9): COL6A5, CTSB, CTSH, CTSL, CTSS, CTSV, DSP, SLC12A8, TGM1
